Gene lists read by software from the paper's tables and supplementary files (Rummagene). Names were converted to human gene symbols, whatever the organism studied; row order is not kept.

Genes (45): A2M, ADM, ANGPT1, ANGPT2, APLN, CD34, CD36, CD44, CDH11, CLEC3B, CXCL12, CXCR4, DLL4, DSP, EFNB2, EPHB1, EPHB4, FLT1, FLT4, HES1, HES2, IGF2, IGFBP4, INHBA, JAG1, JAG2, KDR, MEST, MKI67, NOTCH1, NOTCH2, NOTCH3, NRP1, NRP2, PCDH12, PDGFB, PLXND1, PODXL, PODXL2, ROBO4, TIMP1, TIMP2, TIMP3, TOX, UNC5B
Column: 10456_2011_9251_MOESM1_ESM.doc-0-Gene_symbol
Caption: Supplementary material 1 (DOC 458 kb)

Genes (40): A2M, ADM, ANGPT1, ANGPT2, APLN, CD34, CD36, CD44, CDH11, CXCL12, CXCR4, DLL4, EFNB2, EPHB1, EPHB4, FLT1, FLT4, HES1, IGF2, IGFBP4, INHBA, JAG1, JAG2, KDR, MEST, MKI67, NOTCH1, NRP1, NRP2, PCDH12, PDGFB, PLXND1, PODXL, PODXL2, ROBO4, TIMP1, TIMP2, TIMP3, TOX, UNC5B
Column: 10456_2011_9251_MOESM1_ESM.doc-1-Unnamed_1
Caption: Supplementary material 1 (DOC 458 kb)

Genes (382): A2M, ABLIM1, ADAM9, ADAMTS1, ADAMTSL1, ADGRF5, ADGRG1, ADIRF, ADK, ADM, AFAP1L1, AFAP1L2, AGTRAP, ALCAM, ALDH1L2, AMPH, ANGPT2, ANLN, ANP32E, ANTXR1, APOBEC3B, APOD, ARHGAP22, ARHGAP26, ARHGEF26, ASAH1, ASPM, ATAD2, ATIC, ATP8A1, AURKA, AURKB, AXL, BACH2, BCL2L11, BIRC5, BLVRA, BRCA1, BTG1, BUB1, BUB1B, C12orf75, C19orf33, C7, CA12, CAPG, CARD11, CCL14, CCM2L, CCNA2, CCNB1, CCNB2, CCZ1B, CD24, CD34, CD36, CD44, CDC20, CDC45, CDC6, CDC7, CDCA3, CDCA7, CDCA8, CDH11, CDH2, CDKN3, CDT1, CELF2, CENPA, CENPF, CENPH, CENPV, CENPW, CEP55, CFLAR, CHEK1, CIP2A, CKAP2L, CKS1B, CLDN11, CLDN5, CLEC3B, CLPB, COL13A1, COL1A2, CORO2B, CRACDL, CREB3L1, CTHRC1, CTSF, CTSK, CXADR, CXCL12, CXCR4, DACH1, DBF4, DCHS1, DCN, DCPS, DEPDC1, DEPP1, DHFR, DHRS3, DIAPH3, DMAC2, DNA2, DOCK5, DPH6, DRC11, DSP, E2F7, ECI2, EDIL3, EHD1, EHD3, ELAPOR2, ELFN1, ELOVL6, EMP3, ENO1, ENOX1, ENPP2, ENTPD1, EPHB1, ERCC6L, ESPL1, EXO1, FABP4, FAH, FAM111B, FAM124B, FAM216A, FAM89A, FANCD2, FBN2, FBXL13, FBXO5, FEN1, FERMT3, FGF13, FLCN, FOSL1, FOXM1, FRMD5, GAB1, GABRB3, GALNT15, GIMAP6, GIMAP8, GINS1, GINS2, GLT8D2, GMNN, GNA14, GPC5, GPRC5A, GTSE1, GYPC, HACD1, HDAC4, HELLS, HES2, HMGA1, HMGB2, HMMR, HOMER3, HOXD1, IGF1R, IGF2, IGFBP4, IL1RAP, IL6, INHBA, IQGAP3, IRS2, ITGA9, ITM2A, JAM2, KALRN, KCNAB1, KDR, KIAA1217, KIF14, KIF15, KIF18A, KIF20A, KIF20B, KIF2C, KIF4A, KIFC1, KLHL18, KLHL24, KLHL7, KLRG1, KNL1, KRT7, KRT80, KSR2, LDB2, LEPR, LHX6, LMNB1, LMO7, LONRF3, LRATD2, LRCH1, LRP8, LRRC17, LYPD6, MAD2L1, MAGI1, MAOA, MCM10, MCM4, MCM6, ME1, MELK, MEOX2, MEST, MGARP, MGLL, MGST1, MKI67, MMP28, MS4A6A, MT1E, MT1F, MTFR2, MYBL1, MYBL2, MYCN, MYO1B, MYO5C, NALF1, NAV3, NCAPG2, NCAPH, NCEH1, NDC80, NEDD9, NEGR1, NEK7, NEXN, NFATC2, NID1, NIPAL2, NLGN1, NOTCH2, NQO1, NRG1, NTM, NUDT4, NUF2, OIP5, OLFML3, OSBPL10, PAICS, PALD1, PBK, PCDH12, PCDH19, PCDHB10, PCDHB14, PCDHB15, PCK2, PDE4B, PDE9A, PDLIM3, PGF, PHF19, PHLDA2, PHTF2, PIMREG, PLAC9, PLEKHG1, PLEKHG4, PLK4, PLOD2, PLP2, PNMA2, POLE2, POLR1G, POLR3G, PPAT, PPIF, PPP1R16B, PRC1, PRKCA, PRMT3, PROS1, PSRC1, PTER, PTTG1, RACGAP1, RAD51AP1, RAI2, RASSF2, RBL1, REEP1, RFLNA, RGCC, RGS2, RGS4, RGS5, RPL22L1, RRM2, RRP15, S100A2, SAMD5, SAPCD2, SATB1, SCN3B, SCUBE3, SELP, SEMA6A, SEZ6L2, SGO2, SHE, SKA1, SKA2, SKA3, SLC12A2, SLC19A2, SLC44A1, SLC47A1, SLC7A11, SLC7A14, SLC7A5, SMC2, SMOC1, SNCAIP, SNED1, SORT1, SPAG5, SPC25, SPDL1, SPINT2, ST3GAL5, STC2, SULF2, SULT1B1, SULT1E1, TCF19, TCF7L1, TFRC, TGFA, TGFB2, THSD7A, TIMP3, TIPIN, TK1, TMCC3, TMEM158, TMEM44, TMOD1, TNFSF4, TNIK, TNNT1, TOX, TRIM14, TRIP13, TRO, TROAP, TSPAN11, TSPAN13, TSPAN18, TSPAN7, TUBA4A, TXNIP, UBE2S, UBE2T, UGGT2, UHRF1, VWF, YPEL1, ZBTB46, ZNF185, ZNF224, ZNF652, ZNF703, ZWINT
Column: 10456_2011_9251_MOESM1_ESM.doc-2-Gene_symbol
Caption: Supplementary material 1 (DOC 458 kb)

Genes (14): ANGPT2, APLN, CD34, CXCR4, DLL4, EFNB2, FLT4, KDR, NRP1, NRP2, PDGFB, PLXND1, ROBO4, UNC5B
Column: 10456_2011_Article_9251.nxml--Gene_symbol
Caption: genes have been associated with the tip cell phenotype in vivo, including VEGFR3 [9, **1**]  qPCR analysis comparing CD34+ to CD34− sorted HUVECs revealed statistically significant enriched expression of 9 genes previously identified as tip cell markers in vivo. In bold, significant changeVEGFR2VEGFR3NRP1NRP2PDGFBDLL4ANGPT2APLNUNC5BROBO4PLXND1EFNB2CXCR4CD34

Paper: PMC3274677
